Paper: PMC2637888
Source: Rummagene, which extracts columns of genes from supplementary tables. Genes are given as human symbols even where the study used another organism, and not in the table's order.

Column: 1471-2407-9-43.nxml--Gene_Symbol
Caption: PolyPhred was used for analyzing sequence traces and variation discovery http://droog.mbt.washington.edu/PolyPhred.html. [20-22] For the **1**  Candidate Estrogen Receptor Coactivator and Corepressor-related GenesEP300CCND1NME1NCOA1NCOA2NCOA3SMARCA4SMARCA2CARM1FOXA1MPGNCOR1NCOR2CALCOCO1PRMT1PPARBPCREBBP
Genes (17): NME1, PRMT1, NCOA1, NCOA3, SMARCA4, CALCOCO1, EP300, FOXA1, NCOR2, SMARCA2, CREBBP, MPG, MED1, NCOA2, NCOR1, CCND1, CARM1
